Paper: PMC3835751
Gene lists read by software from the paper's tables and supplementary files (Rummagene). Names were converted to human gene symbols, whatever the organism studied; row order is not kept.

Column: pone.0081007.nxml--Analyte
Caption: (LLOQ) for all the chemokines tested in serum and CSF matrices are shown in **Table 1**  Lower limit of quantitation of chemokines and BAFF in pg/ml by multiplex ELISA in serum and CSFCXCL9CXCL10CXCL11CXCL12CXCL13CXCL13 (iPCR)CCL2CCL19CCL21BAFF
Genes (9): CXCL9, CXCL12, CCL2, CCL19, CXCL13, CXCL11, CXCL10, CCL21, TNFSF13B
